Paper: PMC5102001
Gene lists read by software from the paper's tables and supplementary files (Rummagene). Names were converted to human gene symbols, whatever the organism studied; row order is not kept.

Column: tsta_a_1219970_sm6246.docx-1-Unnamed_0; tsta_a_1219970_sm6246.docx-3-Unnamed_0
Caption: Supplementary_Information.docx  Click here for additional data file
Genes (6): C4A, C5, C2, RLN2, C6, C3
